Source: Rummagene, which extracts columns of genes from supplementary tables. Genes are given as human symbols even where the study used another organism, and not in the table's order.

Genes (7): CSF2 CSF3 CXCL10 IL10 KL MMP2 VEGFA
Column: 12964_2024_1838_MOESM1_ESM.docx-2-CSF2

Paper: PMC11426092
